Paper: PMC3040565 (part 3 of 3)
Gene lists read by software from the paper's tables and supplementary files (Rummagene). Names were converted to human gene symbols, whatever the organism studied; row order is not kept.

Column: NIHMS33579-supplement-10.xls-Supplementary_Table_9-HUMAN_CORTICAL_NEURON_mRNA_EXPRESSION_DATASET
Caption: than all three non–PSD brain expressed gene sets9-11 (Fig. 2a, Supplementary Fig. 3 and **Table 9**)
Genes (210): DNAJB4 SYN2 ANK3 STXBP1 ERC2 YWHAZ MAP1B RYR2 ATP1B1 CNP NRCAM MDH2 CNDP2 LIN7B LRRC47 CYRIA NCAN PAK1 LIMCH1 BASP1 GPRC5B TOMM70 DBN1 ADGRL1 YWHAQ GNAO1 GNAZ EPB41L3 DNM3 ANK2 MYL6B RAB15 CYTH3 PCMT1 KBTBD11 HSPA9 DDAH1 SRI NCAM1 STX1A ALDOC TUBB2A PTPRZ1 RAB6B TUBA4A ATP2B1 CEND1 HSPH1 ATP1A2 PPP1R12A PLXNA1 TAGLN3 RUFY3 EPHA4 TRIM2 TUBB2B ABCD3 RPH3A ATP6V1D ARPC2 SH3GL2 ACSL6 KIF1A SHANK2 TUBA1A CHCHD3 RAPGEF2 CYFIP2 DCLK1 PRDX2 SLC25A4 SIRPA SEPTIN7 HSPA12A ATP6V1A CACYBP PPFIA3 CLASP2 AK5 OXCT1 SFXN3 WASL VSNL1 RTN4 PLP1 CAMK2A VPS35 GAP43 GRIA3 VAPB RGS7 SYN1 PPP3CA LDHB MYO5A PPP3CB PCLO CAP2 PDHB AMPH WDR7 DPYSL4 FSCN1 RAB3A WASF1 TRAPPC9 KIAA1549L ACTR2 SUCLA2 ATP6V1E1 PIN1 VDAC3 HK1 NRXN1 ENO2 PLCB1 KIF5C RAP1GDS1 EVL GFAP DLG1 CISD1 GDI1 MYO6 SACM1L EHD3 VCAN ATP2B2 SNAP91 MAP2 QDPR INA SYP NEFH SLC25A12 PDE2A IQSEC1 KLC1 VAPA NSF ATP8A1 SYT1 NDUFS1 SNAP25 AAK1 ATP2A2 SYNJ1 FTH1 GNAS CLU SYNGR3 ARF3 SLC25A11 HOMER1 SORBS1 LANCL2 SCRN1 LRPPRC CAPZA2 GABRA1 SEPTIN4 PSD3 STX7 CKAP4 DPYSL2 DMXL2 CRYM RAPGEF4 TMOD1 CDH2 C2CD5 NFASC EPS15L1 GABBR2 SLC1A3 CSE1L OPA1 NCKIPSD OXR1 ACSL3 PPFIA4 PRKAR2B OMG DYNC1I1 PPP1CB VPS11 RALA DLGAP2 CORO1C AP1S1 FBXO41 RTN1 DNM1 BCAS1 CDC42BPA NEFM GRIA2 CTNND2 EPB41L1 L1CAM ADD1 PTPRD PHF24 KLC2 DNAJA1 AKR7A2 SAMM50 MYH10 NPTN NCDN

Column: NIHMS33579-supplement-10.xls-Supplementary_Table_9-Unnamed_12
Caption: than all three non–PSD brain expressed gene sets9-11 (Fig. 2a, Supplementary Fig. 3 and **Table 9**)
Genes (1431): ATP8B1 TF F12 DENND5B KCNK1 CX3CL1 ERGIC2 LARS1 MAP2K4 CEP350 TMEM35A PPP6R2 PSMD14 MYO1C TASOR TTI1 POMT1 ELAVL2 SLC25A32 TIPRL CSNK1E INTS5 B4GALT2 NUP214 ECT2 AGGF1 ENPP4 UBE2D1 RRAGD SLC4A7 PMP2 PTPRR RIF1 TMEM14A RBCK1 SLC12A5 LRP12 SPATA2L CDK10 ZNF12 VPS26A ITPK1 PSME4 LRRC8B GOLT1B NCALD ITM2B CFAP46 ZNF184 KCNB2 DCX B3GALT2 ENDOD1 MORF4L2 KPNA4 DDX24 CADPS2 PPP2R1B TMEM184B GSPT2 PPM1B CDC37L1 SUMO3 DIMT1 MYRIP GIT2 SMARCA4 PNMA8A KCNAB2 MET ZFPM2 STMN2 NIF3L1 KCNJ4 HIF1A OLIG2 LZTS1 BRINP2 VPS33B ARHGAP26 TNFRSF25 CNOT2 CETN2 MAST4 KIAA0319 SLC1A1 GPR137B NPY1R BTBD1 ATG5 ARHGEF7 LRRN3 OPN3 FNTA GLRB OLFM1 PPARD ORC5 PEX11B LUZP1 NDEL1 OLAH PHF14 CCNG2 KLHDC10 SULT1A4 SRGAP3 EDEM3 PPM1D NMT2 HOOK1 DYRK1A DOP1A CDS2 RCBTB2 TSPAN5 RANBP6 PACRG TBC1D5 CAMTA1 PFN2 SAFB2 CACNB3 SGCB PDCL GAR1 CRNKL1 PREPL NREP ERI2 HPCAL4 GNAI1 IFFO1 TENM1 LMTK1 MTIF2 IFT25 ZC2HC1A RALYL GAS2L1 SLK FAM169A SAC3D1 SPEN TMEM135 CRH FBXO9 TFIP11 KBTBD4 SNRNP27 NDUFB1 PGP NPY ANKH CXCL14 PTPRG PANK2 MTMR2 ZDHHC17 SCG3 PLCG1 ZEB1 BLTP1 KIAA0513 UBFD1 MATCAP2 DDX19A LMO3 SLC16A1 FAM50B KIDINS220 ZBTB24 GGA1 FAM171A1 TOX JCAD FXR1 DHX9 RASGRP1 TMEM121 RFK NEBL CEP76 INPP5F ZNF24 NXT2 N4BP1 APPBP2 GABARAPL1 TAF1B HAS1 DMTF1 ATP9A PMPCB EPS8L2 EOGT IER5 TBC1D30 NOVA1 BCL6 PODNL1 RETREG2 UBL4A TIMM22 LSG1 SUSD5 PTPRK ATP8A2 SAE1 NELL2 TLK1 BMERB1 TSNAX SERPINI1 TPBG DEGS1 ABCC10 CDH11 PDZD8 SOCS5 PTPRN2 ZNF302 NUAK1 GHITM GPR6 OSBPL1A NDUFAF1 SMYD3 TXNDC9 MAP9 NRIP3 CANT1 FMR1 HIVEP2 GMFB BLVRA MTCL1 TRAPPC10 MYT1L SFSWAP FGFR3 PIK3CD DAPP1 SEC24D SCN11A ADGRB3 GNL2 GNAI3 CYP46A1 ITPR1 ARL8B SEC61A2 HTR2A C5orf22 CDIPT NUDCD3 APBB2 ASAP2 CBX5 NDUFA5 MAGED2 COL4A3 AVL9 TSLIG3A YARS1 PDZRN3 BCL2L2 ELOB FKTN BBS10 MTMR9 CEP15 EFR3A COX7A1 UBE2B CDK5R2 BIRC2 ARL4C EXTL2 ZNF232 CNKSR3 UBXN8 WSB2 TBC1D4 TIMM8A GRIK2 HDAC4 GAD1 SLC39A14 ANP32A CYRIB SNPH SNN TRIM32 RBM7 SATB2 MYOM2 TOP2B KPTN GDF1 PNMA1 DPP8 UBR7 MIEF1 PEX3 BTBD3 LTN1 KIAA0930 USP33 TMEM47 IFT57 WDR82 SHROOM2 MACIR CDS1 SEZ6L ACTR5 GOT2 SRD5A1 SLC25A14 STMN4 MAGEH1 LAGE3 MYCBP2 NMNAT2 KIF3A EPB41L2 PCSK5 PAPSS2 B4GALT7 FAIM2 APBA2 SLC11A2 TMCC1 RPS6KA2 POLR1B STAM NDRG4 SNRK SETX POLR3B PFKFB3 UBE4A SULT4A1 PRKCB OGDHL YPEL5 GRM3 GRB14 ARMCX3 GOLGA7 ATP2C1 ENTPD6 CHD5 MSH3 FAM153A GULP1 ZMYM2 SLIT1 YEATS2 SLITRK3 GUCY1B1 NT5C1B WIF1 EIF3L PANK3 MBNL2 NTRK3 PPIG MFN2 CAMSAP2 HIF1AN TIAM1 HERC6 RNF111 ABCG2 PAIP1 STUM C2orf42 CEP170 YTHDF2 PGM1 CNR1 PICALM LDB2 GABRB3 ASMTL TRIM37 CDK5R1 TNKS MED27 SV2A TMBIM4 SMAD2 STK39 FLRT3 KAT6B ATRNL1 TMED9 ANXA11 FAM131A THY1 SLC35A1 B4GALNT1 NOL8 MEAK7 ATR ALMS1 NACC2 USP46 SLC22A17 RNF187 USP48 SAP18 FEZF2 PTDSS2 MTCH1 CDO1 NELL1 TCFL5 NRXN3 QKI CTC1 HS2ST1 ZNF329 SEMA3F RCN2 CRLF3 B4GALT6 VAMP7 NSDHL ZMYM4 ZNF207 TYRP1 RETREG1 LDB3 SNRPN INPP5J SLC38A1 DUSP26 MEA1 GPM6A FOXG1 GCA SOBP CKAP2 TSPAN31 DHDDS KBTBD2 FRY NDUFA6 DPH5 SACS GHR TIMM17A VPS13B TAF2 SERINC3 ZNF133 RWDD2A DDX3Y SLC7A1 S100B MMP16 RADX LYRM4 VEGFA ANO3 POLI MIA3 CACNA1A SCG5 MRPL57 ZFYVE16 ZCCHC8 DROSHA ABCC5 MMUT SLC17A7 PCP4 NALF1 TMEM132A PRPS2 TCEAL2 FBXL15 DMAC2 LRPAP1 CELSR2 PDE8B SUPT7L PSMC6 NME5 BCL2 HERC1 PEX19 KCNMB4 MVB12B TTYH1 DCUN1D1 YTHDC2 KDSR TNPO2 BCAS2 PPM1H VPS13A ATP5MC1 EHBP1 GADD45G C1QTNF3 XRCC2 ANKRD12 SLC9A6 CYP1B1 SKIC3 GLRX2 RPP40 ERBB4 HARS1 GABRB1 ZNF611 TUT7 VAMP1 ZNF365 HPRT1 SMARCD3 PKNOX2 AP5M1 SLC25A24 PCDH17 MEF2C PRPF19 WNK1 SLC33A1 RAPGEF5 CCDC40 NLK MCM6 DIRAS2 MACROH2A1 SNX3 CDC34 TMEM41B HSPA13 CHTOP PEX26 NAP1L1 RIT2 E2F6 KTN1 COLGALT2 NR3C2 ADAM23 RAB26 ATXN7 ABCG1 MFF SRSF11 BMI1 RUNDC3B FBXO3 KCNAB1 GRB10 SCYL3 GTF2H3 B3GAT1 EGLN3 ABCA3 ZNF468 PAM NPAT PHKB DDX47 ORC6 RTN2 MSRA HIGD1A STAG2 CUL3 EGR4 KHDRBS3 SCN1A ELAVL4 C2CD3 NFIB NADK RTN3 ST18 NEUROD2 CDC14B SNX10 MZF1 CLUH CHL1 GCC2 ZIC1 DYNLT3 LIMK1 RUNX1T1 APP DKK2 WDR47 REEP1 EEF1A2 DYNC2LI1 ATF2 B3GALNT1 CBX3 CNOT4 SEPHS1 DDX25 PEX5L GPR17 RUBCNL SPOCK1 UGT8 EIF2AK2 GSDME PUS7 NETO2 CELSR3 CDC7 KCNJ8 RAB2A SLC6A1 ORC4 SLC24A1 SLC5A3 SLCO3A1 TRIM9 SRPK1 EBNA1BP2 CCNT2 ZNF112 SCAPER GPER1 HSPB3 CSRNP3 SLC8A2 MRTFB ZNF587 MRM3 SYT11 H4C3 ABHD10 MORC2 MCM4 DAAM1 MICU2 CAMSAP1 POP7 USP7 METTL26 SCN1B PDE4C SLC30A3 PPL PLAAT1 RBM15 REEP5 PPP1R9A PLEKHA5 KRABD4 LGI1 CHRM3 FIG4 SCG2 ATP6AP2 LYRM1 WARS2 MSMO1 FAM110B CHN1 FEZ1 GAD2 MTMR6 DNAJC24 UTP25 PHTF2 MRPL35 DOK5 USP12 ACOT7 SMURF2 RORA WIPI2 CALB1 SPAST COX7A2 RAB33A RND1 TDG GPN1 TTI2 SLC25A44 CHAC1 COL11A1 CFAP410 RGS4 FEZ2 GLCE PEX14 SEPHS2 CYP26B1 SEC23A HDAC9 CEP57 SCN3A RCAN2 DNAJB2 OGFOD3 USP8 WNT2B TRIM8 DZIP3 USP6 PCNP MRPL9 ARMCX6 NLGN4X DNAJC12 MAP7 ZEB2 GAK FAM131B TCAF1 TMED7 XYLT2 PAPOLG SCAMP1 COPS2 RTCA FGF1 ADCY9 TSR3 GNG3 AP3S1 BACE1 RNFT2 RARB PPP2R2B TBPL1 TESK1 XPO1 CSNK1G2 SALL2 ITGB1BP1 AGMAT STS MAFG UBAP2 CLCN4 HRK AKAP6 PTGES3L-AARSD1 EED UBE3B AHNAK2 SLC30A9 RAPGEF6 ARMCX1 NUP153 FBXL5 HSP90B1 DDX6 ZMYM5 INSM1 RUNDC3A FASTKD1 CHRDL1 SKAP2 UTF1 PCDH8 RFPL2 ARIH2 LRCH4 RNF10 TMEM268 ZNF226 CDKN3 PIK3R1 FGF9 CSPP1 RABL3 TRHDE NOL4 WWP2 SLC17A6 MGRN1 FTO PDSS2 BBS9 TBCA RABIF ST6GALNAC5 KCNV1 RNF144A FA2H COPS8 TUBGCP3 LCMT1 MAPK10 VPS45 NR2F6 PDZRN4 FXYD6 PDE4A PIGZ VPS4B DYNC2I1 ARL1 PCDH11Y PPP2R5E ZNF544 PPP1R26 WWC1 MRPS18A MRM2 NLGN1 SLC25A36 ACTR3B YARS2 TASOR2 ENC1 SDR39U1 EBAG9 NDP ZNF160 AGK BEND5 QTRT2 NUP62 MLH3 AP3M2 GRM1 CYCS VPS16 QPCT NUBPL TPMT DGKB PRKACB RBM39 FBXL2 VCPKMT ROGDI SCRN3 CAND2 GPN2 KARS1 UBXN7 SLITRK5 CNPPD1 ARHGEF12 EVI2A ADGRL2 BLTP3B HMGCS1 MCF2L PPEF1 SPHK2 LRRC40 BAIAP3 GNPTAB RPIA MTMR3 GPM6B PAQR3 NKRF UBQLN2 TCF4 MFAP3L MAPKBP1 CLEC11A LARP6 PCYOX1 SLC31A1 JAKMIP2 MED13L PTN PDHX AJAP1 CARS1 FAM8A1 RBBP5 PPT1 PTK2 TMEM127 KATNBL1 TSPAN7 SNRNP25 RSRC1 LRP3 CACNA1D NCBP3 TASP1 CSRP2 CACNA1G HTR2C NEMF PDGFC ENSA DMD HSD17B12 CHGB LMO4 USP1 CUEDC2 ADCY1 INPP5A TSN MAP4K3 TULP4 DNAJC6 UBE2K CCDC91 PEX1 TSC22D1 MCTP1 DOCK4 UPF3B GPD1L UPF3A ANKRD46 CASP9 DGCR2 ADARB1 ARNT2 URB1 MTO1 ADAMTS3 RABEP2 TBC1D9B NDUFS6 PPP1R16B ELAPOR1 CBR4 SLC2A6 GRM7 SOX4 EVI5 MRPS35 PLCB4 CDK8 AKR1C3 MYBBP1A ARHGEF3 KANSL2 SYF2 PAK3 ZNF701 EGR3 NUDT15 GLS MANSC1 PAK2 AKT3 BRINP1 ARID4B ZNF410 ANGEL2 RBL2 TBC1D9 TMEM97 ZNF268 MTMR4 MARK4 PHLDA2 GALNT11 ARL3 NAV3 AACS SNAPC5 RAD1 VAMP4 SETMAR LRP2BP PAK5 WDR41 SARAF USP14 GFPT1 PANX1 ATXN1 MFN1 DLG5 SERINC1 IL1RAPL1 GPR37 DPH1 RNF139 BCL11A ZHX2 FGF13 ADCY2 DENR PIGG SLC25A46 NRGN GALNT1 SFTPD DKK3 GRPEL1 GTPBP8 BRINP3 VPS41 NAB1 EDF1 FAM149A KLHL24 BLCAP CCK TNKS2 MYRF ASCL1 CEP68 ZNF711 MARS1 BEX3 TOGARAM1 NRN1 CSPG5 ANKRD28 INPP5B CACNB2 MREG MARCHF7 RPRD1A CDH10 HEY1 SHTN1 NPTX1 PIP5K1C GCSH SCN5A PDS5B PLEKHB2 TM9SF3 DDN CDH18 ALG13 PANK4 PJA2 SNAPC3 PSRC1 UBE3A HLTF ASIC2 NDN ANKMY2 AGO1 ASTN1 ZCCHC2 MFSD12 TMEM223 SIDT2 PIDD1 NECAB3 CIRBP PRKCZ PAOX MOBP MICAL1 TRPM3 MEIS2 TRIM23 TAF11 CHCHD7 PDS5A EML1 KCMF1 DPP6 TPK1 CAMTA2 DCUN1D4 RINT1 CNOT7 BAALC SHLD2 ETV1 MAST3 DIP2C YLPM1 HECTD4 MAGI2 ALPK1 TUBG2 ZNF280D ECI1 CUX2 PDE1A TNIK RUSC1 PYROXD1 NR2F1 SKP2 CCN3 CDH22 TMEM161A GNB5 ZNF239 ZNF248 PHF20 AASDHPPT TREX2 ITPKA GPR161 RBM48 LHX2 NPTX2 STX12 NUP58 STOML1 MAN2B2 PKIA FARP2 ROBO1 ELOVL4 SEC14L5 SPARCL1 CDC42 FBXO38 NAP1L3 ATG14 GYG1 SPATA2 EIF1B CMC2 PPFIBP2 TRMT1L PLCL2 USP9X PHYH UGCG NDUFA9 ME1 ARFGEF1 ACADM DENND10 ETNPPL OXLD1 G3BP2 LZTFL1 ZC3H4 TSPYL4 RIMS2 ZNF202 PAK1IP1 SERP1 RNF11 OLA1 GORASP2 RALGPS1 SC5D ZFR SAP30 CTSB MTR RAE1 CAMK2N1 NIPBL CCDC90B FANCF FABP6 AFG2B PITPNC1 C1orf216 MAST2 C1orf115 ZDHHC14 TM2D1 CHMP5 NARS1 MKKS SCN3B TSPAN13 WDR19 SKP1 DPYD CSTF2T CALM2 SPSB3 SEMA4F CMKLR2 C3orf62 OSBPL10 RAB4A KPNA1 FNBP1L PGAP4 NOC3L STAU2 MGAT5 MICAL2 SMC3 RXYLT1 SEH1L CAMLG NEK1 FIP1L1 CA10 MAPK11 NOMO1 CARS2 NBEA ATP10A SV2B UBA3 RBKS MBTD1 RAB8B MRPS10 TMEM184C SERPINB13 DBT WBP4 MCF2 GADD45A NCAPH2 TAC1 AASS ELOVL6 PGAP1 PIK3CB ALCAM BEX1 DVL2 SLC39A6 HERC2 UPP1 TPST2 PAQR6 PID1 XK APLP1 EFNB3 CADM1 SH3YL1 PJA1 ADGRL3 JMJD4 FBXW7 CACNA2D3 BBS7 ATP5MJ KCNG1 ABAT RASL10A CHGA EPS15 STARD7 PRSS3 POPDC3 RPRM DNAJB9 SUGP1 CCDC47 E2F3 TK2 ACTR6 CTPS1 STMN1 LEMD3 ATF1 ENOX2 FBXO11 AUNIP CNTNAP2 YJU2B PLK2 MPPED2 C6orf62 LDLRAD4 IMPA1 TMEM151B KALRN TRIM36 TSPYL1 RAB40B MED16 ARHGEF4 RIPOR2 AKAP9 RHOT2 AMPD2 DDHD2 KRR1 RHOT1 CHMP3 RGL1 BICD2 ARAP2 PRKCA PTPRO TFB1M NSL1 SPCS3 AGTPBP1 GTF3A GTF3C1 ZNF573 COBL ADCY7 FOCAD CPE VGF CCDC25 PCSK1 AUH HMGN3 DEF8 CNIH3 KIF13A DUSP6 TTBK2 FAN1 GRM5 ISCA1 HLF GTF2H1 KYAT3 PSEN2 LANCL1 TRPC1 CRIPT PPM1F PBX1 SLC1A2 KCNMA1 PGBD5 RUVBL2 MED18 NAP1L2 TMEM80 HOPX TIMM13 OTUB1 NGRN ZNF135 STXBP5L RNF24 PLA2G4C R3HDM1 AMBRA1 PCDH9 LRRC49 PDPK1 TSC22D2 IFNAR2 USP16 AREL1 WAPL GALC SORL1 SCN2A ASAH1 LMF1 DIPK1A TAX1BP1 MAPK9 OSBPL8 FLRT2 BZW2 BTN2A1 ADO NDRG3 PTH2R PRPF4 RNF6 DGKZ AP3D1 RAB3GAP1 DMXL1 NUCKS1 GSS P2RX5 EEA1 WWOX KLF9 TMEM126B UBP1 ASB13 PWWP3A THADA SETD2 GPRASP1 LPAR1 SH3GL3 GPR88 DCTPP1 SPP1 PIGK NAV2 RLIG1 NIPA2 ESRRG LRFN3 SEC14L1 ARFIP1 CUL5 MLC1 COPS4 MLLT11 TCF25 BRAF ENTPD4 SMNDC1 ZCCHC10 STYK1 KLHL2 TEFM NCOA1 SPOCK2 BNIP3 LRP1B MMD EFS DHX29 OPTN ICAM2 ZMIZ2 ANKRD17 FAM3C NACAD DCPH1 STX6 NDUFB8 KIF1B RIMS3 NUP43 RASL11B SYT17

Column: NIHMS33579-supplement-10.xls-Supplementary_Table_9-HUMAN_CORTEX_PROTEOMICS_DATASET
Caption: than all three non–PSD brain expressed gene sets9-11 (Fig. 2a, Supplementary Fig. 3 and **Table 9**)
Genes (268): LANCL2 NFASC CC2D1A SYN3 SEPTIN9 SH3GL2 ESYT1 RAB1B NDUFS2 ATP6V1B2 CA4 HSPA8 CCT5 NNT HSP90AA1 EPS15L1 TUBB4B BRSK1 SFXN1 LIN7C GNAI2 CYRIA RAB3A VDAC3 ACTN1 KCTD12 ATP1A2 CNTN2 RAP1GDS1 NDUFV2 DNM1 ALDH6A1 MYL6B ADD1 ACSL6 AP3B2 NCDN DNAJB4 PDCD6IP PRDX1 SLC25A22 TMOD2 PURA MOG ATIC ALDH2 CRYM AP2M1 GNB1 DLD RTN1 APOE DPYSL2 ATP6V1D TOMM70 NCKAP1 CAPZA1 SRC ADD3 OXCT1 ACTR1A ATP1A1 SND1 YWHAE EZR TOLLIP RTN4 RASAL1 WASF1 PACS1 SH3GLB2 SLC1A3 KBTBD11 DLST MAP6 HSD17B4 NAPG RALA AAK1 GPHN PLCB1 SEPTIN2 SNAP91 CS CNTNAP1 DNM3 MTCL3 DNM2 CCT7 SEPTIN5 PTPN11 SEPTIN11 RAB5B TNR SYNPO RAB6B TUBB4A RPS3 CAPZB TPM1 SEPTIN6 EFHD2 PFKP CAP2 GDI1 TPPP GAP43 RAB1A EHD1 TAOK1 RIMBP2 DSTN FLOT2 HSPA9 AK5 ACTR3 SIRPA AMPH ATP6V0D1 MAPRE2 SLC25A3 MAPK3 CAMK2B RAB35 EXOC4 SCRN1 ATP6V1E1 TUBB2A PRKAR2A HSPA4L ANK3 PCBP2 CKAP4 HSPA5 DBNL HADHA BAG3 PRDX5 MAP1LC3A GFAP MYH9 PDHA1 ERC2 GIT1 INA VPS35 PACSIN1 TRIM2 ICAM5 UCHL1 CISD1 SYNGAP1 SNAP25 CLIP2 PPFIA2 KRAS ANXA5 RAB7A PTPRS ATP6V1A PPP3CA PALM RAC1 SYN1 GNA13 WDR7 COX5B PIN1 VAPA SYP TUBA4A CADPS IQSEC2 UBA1 PPFIA3 CAMK2D PRKCG ATP5F1D TPI1 HAPLN2 KCTD8 CAMK2A DLGAP3 ROCK2 GDI2 RPLP0 TAGLN3 ADD2 DDX1 STX1A ARPC2 AGAP2 SLC25A13 FARP1 UQCRC2 RAB10 CDH13 KPNB1 KIF5C ACO2 CHCHD3 STIP1 RUFY3 DNAJB6 FARSB LRRC47 RAPGEF2 TUBA1A CPNE5 TUBA1B ATP5F1B SGIP1 IDH2 NDUFS3 UBE2V2 EPB41L3 TRAPPC9 YWHAZ DLG3 NIPSNAP2 TUBB2B EIF4A2 CTNNB1 STXBP1 ATP6V1H SNTA1 RAP1A YWHAQ NPEPPS ACTN2 ACTB PLP1 CTNNA1 VAPB CORO1A ACTN4 MAOA SYT1 CACNA2D1 STX1B HSPA2 MAPRE3 PHB2 HSPB1 AHNAK TPM4 SEPTIN3 PHB1 EPHA4 ATP5F1A PPP1CB FLOT1 DPYSL3 NLGN2 RPN1 NIPSNAP1 PDE2A SFXN5 CRYAB AQP4 AP1B1 MTCH2 TCP1 NAPB CKB SH3GL1 GSN CACYBP

Column: NIHMS33579-supplement-10.xls-Supplementary_Table_9-Unnamed_17
Caption: than all three non–PSD brain expressed gene sets9-11 (Fig. 2a, Supplementary Fig. 3 and **Table 9**)
Genes (346): SNTB1 ABAT ATP5PD PLCD3 AK3 KIF3A ASAP1 SH3BGRL2 PSAT1 KARS1 RTN3 LRRC40 EIF4H PADI2 DCTN4 DECR1 PRDX4 KGD4 LANCL1 LETM1 NDUFA10 PFN2 NDUFS4 ACOT13 ABHD10 IDH3A DIABLO CLTA STX12 PSMD1 UFL1 CCDC6 ACAT1 ALDH5A1 WDR37 STRAP PTP4A1 ME2 NDUFB5 NDUFV1 SLC25A27 VPS51 MAPK8IP3 HYOU1 PTPA GSTM5 PSMC1 TRIP11 HEBP1 ATP6AP1 LONP1 HNRNPH2 GDAP1L1 CISD2 EIF3I DDAH2 PRKCB HSD17B12 PCBP1 MAG SIRT5 KIF3C HSP90B1 NUMBL NAGK DUT NEBL GMFB SNCB PRELP PDIA3 EMC2 GLS NTPCR NONO ALDH4A1 EVPL OCIAD1 GNB2 LRSAM1 RIMS3 NECAB2 FKBP3 ALAD IMPA1 AHCYL2 SV2A MARS1 CSNK2A1 NPTX1 ACOT7 COX4I1 SLIRP TPPP3 HNRNPA1 VCPIP1 PCF11 RARS1 SAR1A CLTB SRM ALB HRAS HNRNPM UGGT1 MGLL NANS CHD5 STXBP5 ARPC5L HAGH RAB11A CTSD TF AUH NRAS RAB8A SLC1A2 HSD17B8 RPS10 PSMA6 ACAD9 EPB41L2 NDUFAF4 HNRNPL COPS7B EXOC5 SDHB CADM4 PSPC1 EEA1 HIP1R SLC4A10 SFPQ PANK4 NME1-NME2 GNPDA1 TUBAL3 NDUFS8 DBT HAPLN1 ACTC1 RAB24 FECH TPD52L2 RAB21 RAP2A MTSS2 AP3B1 MBLAC2 CSTB TSN ARFIP2 PSMD13 CYC1 STIM1 OSBP PPP1R21 VPS45 PTGES2 SLC6A17 FH ACADSB CLASP1 RTRAF SDHA NUDT21 NUCLEOLIN TKT CASP3 GDAP1 IARS2 MATR3 LGI1 FGA CNTNAP2 RIDA GRB2 CAPN1 PSMB1 RPS6KA2 ZC3H13 KIF3B LMNA NDUFA12 GNG3 SYNM MAP1S PALS2 HMOX2 IARS1 EIF3L VGF DPYSL5 PABPC3 PSMD3 WDR1 P4HB SELENBP1 ACO1 MAPK1 STOML2 HNRNPA3 STXBP2 ARL8B APOA1 GDA RPN2 RDH11 RDX THY1 PSMA4 PITHD1 RRAS2 PSMA1 ALDH1L1 KIF21B TUBB ERP29 GNAQ ETFDH ACOT9 CPNE2 PPP1R12C VARS1 GOT2 RAB22A PSMC3 VTI1B RAB3B CADM3 RPL12 PURB HIBADH LMAN2 PC RPLP2 CAB39 ROCK1 PPP2R5D RAB27B LASP1 FABP7 NME3 EEF1A2 LIN7A AKAP12 NCOA5 DDHD2 FIBP LARS1 PSMB2 TMED10 VPS16 KPNA3 RAB11FIP5 RAB3C CYRIB ME1 PPL BDH1 ATP1A4 OTUB1 HK2 RAB4B ACAA2 RUVBL2 RAC3 STAT1 NDUFC2 NECAP1 PSMB5 APCS ELAVL2 NDUFA9 PSMD7 UBA52 RAB2A DNAJC7 CRYZ CACNB3 ASAH1 ECH1 COPS7A APOOL CFL2 FLII CANX FGG TUBB1 GLUD1 TUBA8 ATP5PB CPE PGRMC2 GNA11 KTN1 RALB PDHX CMPK1 HNRNPR ATP5MG MRAS ACADVL CALR ARL8A PARK7 CRKL RAB2B RAB8B VPS26A LMNB2 NOM1 MTX2 APMAP XPO1 NLN RAB18 GSTO1 HNRNPA2B1 ACTBL2 DUSP3 SARS2 EFTUD2 PRRT2 CNRIP1 EIF3A CST3 RAB4A NDUFS6 OPTN DNAJB2 CCDC180 RAB5A HSD17B10 TUBA1C NARS1 AK4 ACTA1 SH3BGRL SLC4A1 FN3K ETFA COASY SLC1A4 MAP2K4

Column: NIHMS33579-supplement-5.xls-Supplementary_Table_4-Approved_Gene_Symbol
Caption: studies. These annotations revealed 269 diseases that result from mutations in 199 hPSD genes (1**4**)
Genes (198): ACKR1 ATP2A2 C3 ATP2B2 GLUL TUFM PGK1 GRIA3 FLNA AUH GNAI2 OXCT1 KRAS HSD17B4 SPTBN2 DIP2B BSG PNPLA6 JUP NDUFS7 GJA1 ALDH7A1 SLC4A4 G6PD CNTNAP2 MPO ACTN2 SLC2A1 HADHB DTNA EDARADD COX6B1 EPB41 APC CCT5 STXBP1 PIP5K1C DPM1 HK1 SLC25A22 PRODH PCCA ALDH3A2 AGL ATIC MFN2 FH SPTB SLC25A3 CPT1A RAB3GAP2 ATP1A2 LGI1 SEPTIN9 YARS1 CRYAB HADHA RAB7A QDPR PRKAR1A SGCD DCX KIF21A GK ATL1 TPM3 WASHC5 PDHX MYH11 PYGM ATP1A3 BIN1 PNKD VCP MYO6 PARK7 VCL SACS HSPB8 PLEC HIBCH ACTN4 UBA1 TALDO1 CYLD HADH MAP2K2 NEFL ACSL4 GFAP ACTB TPI1 VCAN PRKCG PC AHCY ACAT1 MYH14 ETFB GABRA1 SUCLA2 DLD POR TJP2 DNAJC19 ALDH2 ARFGEF2 MCCC2 UQCRB RDX SYNE1 OPA1 NDUFS2 SLC25A13 GPHN CACNB4 L1CAM CA2 ALDH5A1 CHMP4B GRHPR CFL2 CA4 PDHA1 ENO3 LMNB2 ANK2 CTNNB1 TPM1 SLC25A4 MYO5A NDUFS3 PRPS1 RAB3GAP1 APOE HSPB1 GLUD1 GDI1 NDUFV1 TUBA1A SLC4A1 EPX YWHAE TPP1 DSP CST3 AK1 GPX1 WNK1 GDAP1 DCTN1 NDRG1 ABCD3 DECR1 GSN HTT MAOA NDUFS6 TSC2 MAPT ALDH4A1 GNPAT SEC23A ATXN10 PHGDH AQP1 GNAS RPS19 KIF5A RIMS1 SNX3 VAPB CC2D1A NDUFA2 EPB42 DLAT AP3B1 PRKRA WFS1 KCNQ2 PFKM LRPPRC SBF2 SYN1 SUCLG1 DBT HSPD1 PTPN11 DES RYR2 FGB ABCD1 PLP1 DNM2 NDUFS1 ALDOA MYH9 CD59

Column: NIHMS33579-supplement-11.xls-Supplementary_Table_10-Associated_Gene_Name
Caption: structures (including mitochondria, endoplasmic reticulum and nucleus), which were all less conserved (Fig. 2b, **Supplementary Table 10**)
Genes (1661): POLR3B CDC42BPA SCAPER NOL4 SNAP91 IFT57 DUSP26 SV2A ANKRD17 GALC DMAC2 SMYD3 NDUFAF1 CCDC90B CNTNAP2 KBTBD11 ADCY7 ZNF711 SEMA3F RAPGEF5 CANT1 RUVBL2 KATNBL1 ARHGEF3 SLC6A1 PPM1H TRIM32 SCN3B GFPT1 EPB41L1 DOCK4 SCN2A MET ENDOD1 NRXN3 BCL6 PNMA1 RORA LRRC49 CACNB3 HIF1A ZC2HC1A GUCY1B1 GPM6B STRADA GLCE OSBPL1A LDLRAD4 RAB3A HTR2A SRSF11 EPS15 RAB6B DENND1B CYRIA MAN2B2 TBC1D9B ABCA3 HEY1 TMEM268 RUBCNL STMN1 UPF3A ZC3H4 CMC2 WWP2 SEC24D ABCC10 SPAST PRKAR2B EGLN3 OLA1 TAGLN3 RARB CYP1B1 NALF1 SNRNP27 TSC22D1 CYCS LZTFL1 CIRBP ETV1 HK1 PSMC6 GPER1 LDB3 SUMO3 RALGPS1 DPP6 UBQLN2 NAP1L3 NCDN MANSC1 PPP2R2B CRLF3 MARK4 VEGFA LUZP1 RTN3 EED RIPOR2 TASOR2 VPS11 EVL GABRB1 SCAMP1 DENR PLXNA1 PAPSS2 TSLIG3A STX7 CX3CL1 NDP TRIM8 MORF4L2 FAM8A1 RCN2 BACE1 AFG2B RASGRP1 MAGEH1 SIDT2 BIRC2 ARF3 AARSD1 PIGG NARS1 PIGZ HSPB3 PACRG NMNAT2 YWHAQ TENM1 COX7A1 DMTF1 PCDH9 PAQR3 AKT3 SYT11 ZNF226 TEFM SC5D SHTN1 ALCAM ADO PCDH17 PDCL PIN1 UBE3A DOK5 CKAP4 ZMYM2 SCN11A PTPRG SLC38A1 N4BP1 LARP6 TNFRSF25 ZEB2 GRB10 ATG5 SFXN3 ARMCX1 KIF5C FASTKD1 DDX25 HDAC9 PKNOX2 GTF2H3 ERC2 CHRM3 PCSK1 CASP9 EPHA4 SPOCK1 GHITM PCMT1 KHDRBS3 TM9SF3 ZFR RAB4A LRFN3 LMTK1 DNAJB9 SERP1 HLTF FAM131B PMP2 APBB2 ABHD10 FEZ2 CTPS1 RAB40B TTI2 MCF2 MYO1C OGDHL STMN2 PJA1 MFN1 CCDC40 PEX5L MKKS LRP12 ZIC1 GRIA3 EML1 PANK2 NUP58 SLC11A2 MICAL2 PPFIBP2 PTN PDHX TASOR EHD3 TPST2 TRIM36 SLC17A7 MMD ASIC2 MAGI2 RIMS2 ALDOC ZDHHC14 ATP6AP2 PRICKLE4 CDC14B RUNDC3B PPARD KPTN SETX CAPZA2 CNR1 B4GALT2 RAB8B HSPH1 CCDC25 ETV5 DYNC2I1 TSPYL1 MCF2L PPP3CB TOX TBC1D5 RHOT1 BRINP2 ZDHHC17 SMARCA4 STX6 BMERB1 ABCG1 PAK5 H4C3 B3GALT2 TRIM2 PDS5B KTN1 SPARCL1 LIMCH1 AKR7A2 MYO6 FIG4 KCNJ8 GLRB NEBL P2RX5 CUL3 TSN C3orf62 MZF1 AASDHPPT DPYSL4 PAOX ZMYM5 ZMIZ2 PANX1 ASMTL FBXL5 MFF WWC1 R3HDM1 CCDC47 RINT1 ATG14 USP6 TCEAL2 MRPL9 SOX4 SLC24A1 SCRN3 MICAL1 KYAT3 FAN1 VPS13B TM2D1 FBXO11 KCMF1 ATP1B1 BTN2A1 BLVRA CSNK1E ZNF544 FTO TRAPPC9 CCDC91 ZBTB24 CACNA1D GOLGA7 SOCS5 NPTX2 TSPAN13 PLK2 ARNT2 ATP6V1A TTBK2 EIF1B ATP10A HIGD1A STAG2 FTH1 ATP9A EOGT MEA1 HOMER1 ISCA1 PTH2R PHF14 GALNT1 KPNA1 NKRF ATP8B1 RNFT2 KCNG1 SPOCK2 YLPM1 SNN APPBP2 CMKLR2 SLC25A46 ZNF468 CNIH3 SPSB3 MSH3 RETREG1 PHYH ADAMTS3 EIF3L PITPNC1 ADCY1 HMGCS1 ANKRD12 STOML1 ZNF329 GLS PPP3CA AHNAK2 THADA PPP1CB KCNAB1 NBEA NRGN KARS1 LMO3 CBX5 SLC35E2B LEMD3 XRCC2 TPBG GSDME RPIA UBE3B SHANK2 WNK1 ANO3 NRCAM DLG5 VPS26A NR3C2 BLTP1 NEFH DYNLT3 SARAF KIAA1549L DUSP6 THY1 RIT2 CNOT4 CDK10 SCG3 ANGEL2 TK2 MYO5A VGF MDH2 SACM1L NSL1 DMD DCLK1 CFAP410 INPP5F SLC17A6 PLEKHB2 GAK OTUB1 HSD17B12 TMEM121 PDE1A TMCC1 GAD1 SLC25A12 CAMK2N1 ELOB USP1 TESK1 PREPL HOOK1 NCOA1 PPP2R5E MRPS35 GNB5 BCAS1 MCM4 GGA1 KALRN MREG CEND1 NOC3L AACS SLC25A36 USP12 CELSR2 AGMAT CAMLG CALM2 MAP1B NREP ARPC2 LYRM4 SUGP1 GTF2H1 TSPAN5 MTMR3 FGF9 PHLDA2 UBA3 SERPINI1 RUNX1T1 SLC33A1 MIEF1 YEATS2 ASTN1 TOMM70 GSPT2 ENC1 RTN4 SYNGR3 RBM39 FSCN1 CDO1 CSNK1G2 CARS2 DGKB SLC25A4 ARL4C NAV3 NDUFB1 MRTFB TUBGCP3 CETN2 C2CD5 ACTR2 RTN1 KLC2 ZNF365 GNPTAB HERC1 ARHGEF12 NDUFB8 ZNF24 ALPK1 APP VSNL1 WASF1 HLF KCNAB2 GOLT1B OLFM1 ANKH COLGALT2 RAPGEF6 SAP30 NOL8 RWDD2A CNDP2 ENTPD6 PCSK5 EGR3 SNAPC5 TMEM132A STX1A RASL11B HERC2 MAFG ATP2A2 NDRG4 DZIP3 DMXL1 EFS ACSL3 TUBA4A SORL1 DNAJC12 LDHB DPYD ZNF207 CTSB MSMO1 SORBS1 EFR3A ARIH2 UPP1 BTBD3 ARL1 PLCB1 USP46 DLG1 GPR6 ATF1 NFASC SERINC3 PPEF1 KIAA0319 CRIPT TFB1M DKK2 LRP1B SCN5A STX12 STMN4 AUH SMC3 CEP76 TMEM47 SNRNP25 DNM3 ICAM2 CSPP1 CYP46A1 TMEM41B DDX6 MTMR4 PLA2G4C RPRD1A PLCB4 EGR4 RAPGEF2 UBL4A DCTPP1 ANK2 PSD3 ARL3 ADGRL3 ERI2 TUT7 MEAK7 ASAH1 DPH5 WSB2 ANKRD46 SLC1A1 PTPRN2 DUSP14 MLH3 AGK LRRN3 FOXG1 WWOX ADAM22 MTR MACROH2A1 PPM1F MSRA STYK1 SCN1B TAF11 POPDC3 SNAPC3 ERGIC2 MTCL1 SNX10 PDGFC ALMS1 EFNB3 MEIS2 GHR FAM50B GDF1 NUAK1 ZNF701 TBC1D9 PIK3CB CYFIP2 CEP68 GALNT11 PPP1R12A SEPHS1 MATCAP2 TUBB2A KIAA0513 JMJD4 SEMA4F ELAVL4 MFN2 ITPR1 NIPBL S100B ADCY2 SPHK2 TBC1D30 PRKCA PAK3 PSRC1 G3BP2 UBFD1 NAV2 CRH CDH11 GPN2 UBR7 PPP1R16B PDPK1 RALA AP3M2 CFAP46 STUM ENTPD4 CLU DCUN1D1 MTMR9 NEMF LGI1 SPP1 CRYM AP1S1 NPTN DBT CYTH3 FRY RUSC1 BICD2 NUBPL CDKN3 GRB14 PLCG1 FGF13 BTBD8 CKAP2 GNAZ RCBTB2 ENOX2 PRSS3 CNPPD1 MYL6B MTCH1 PAK1IP1 NEK1 CLEC11A PTK2 GCC2 FA2H UBAP2 NR2F1 WDR19 CDC42 ATF2 VCPKMT BBS7 PDE4A ZCCHC8 EIF2AK2 GORASP2 SULT4A1 YTHDF2 RNF144A BCAS2 PAK1 TSR3 VCAN MYOM2 PJA2 FAM171A1 ARFIP1 CA10 HAUS7 PLCL2 DAAM1 DHX9 AP5M1 NDRG3 WIF1 TNKS ATP5MC1 WNT2B NCBP3 TSPAN7 PTPRR PDSS2 MYBBP1A SLC35A1 MRPL35 CAMSAP2 SLC31A1 LHX2 NT5C1B TRPM3 PTPRD HPCAL4 CACYBP RSRC1 PDE2A MAST2 RBL2 BNIP3 ARFGEF1 PPP6R2 RNF6 FIP1L1 PEX26 SULT1A4 MYRIP CDK8 USP9X ADARB1 GRM1 VPS41 EPS15L1 MAP2K4 GRIA2 CHCHD3 CLASP2 GAR1 MLLT11 TAF2 ROGDI PPFIA3 WDR41 ARMCX6 BLTP3B SLC25A32 CHN2 MFAP3L SYN2 DYRK1A SPCS3 KLHDC10 ZEB1 FBXO38 MRPL20 SKP2 MOBP ZNF248 DPP8 KIDINS220 DDX47 TMEM135 TMEM126B SERINC1 SNRPN DGKZ WARS2 PAQR6 KCNV1 PHF20 SLC4A7 KCNJ4 RBCK1 DIMT1 PDE8B NCKIPSD TSNAX SEC14L5 DKK3 CLCN4 SNX3 MTO1 SEH1L MMP16 NSDHL ACOT7 TCAF1 ARAP2 RNF11 CHN1 NRXN1 HARS1 SMARCD3 WIPI2 BASP1 TNIK BAIAP3 ADGRL1 DNAJC6 ZNF184 ATP2C1 MAPKBP1 MAGED2 TSPAN31 KLF9 ATP2B2 SFSWAP ATXN1 AREL1 CEP15 CCPG1 GPR17 BEND5 NLGN1 MAGI1 CEP350 RABIF MED16 KCNK1 RAB15 PGAM4 DCPH1 DENND5B FEZ1 BBS9 MAST4 CNOT7 OXR1 ANKRD28 DNAJA1 TBCA FEZF2 RNF187 GPR161 ELAPOR1 BZW2 PYROXD1 ZNF10 COL4A3 SGCB CNOT2 NUDT15 ZNF410 ARMCX3 MYH10 REEP1 SKAP2 ITGB1BP1 APBA2 MED27 AP3D1 VAMP4 DNM1 BEX3 EDF1 NCALD SLC25A24 UBXN7 FAM149A CPE NTRK3 EPB41L3 ST6GALNAC5 DROSHA ORC4 LAGE3 PAM MACIR STK39 POLR1B RGS7 DYNC1I1 NRN1 KIF3A DVL2 KIF1A CAND2 AGGF1 GRPEL1 CHGB RANBP6 SCG2 KCNMB4 PAIP1 B3GALNT1 IQSEC1 CAMK2A DDN INTS5 CHCHD7 NUP153 DEF8 KCTD7 KBTBD4 NEFL GABARAPL1 SLC25A44 ZNF239 OXCT1 HERC6 SLC25A11 NUDT18 TIMM8A ST18 MAST3 MTMR6 INSM1 CCNT2 ZMYM4 DNAJB2 VPS16 SLCO3A1 PNMA8A RXYLT1 CHD5 NECAB3 ESRRG NELL1 PEX19 HSPA12A ECI1 PGAP4 DAPP1 MRPS10 PPL KPNA4 PRPF4 SYP DMXL2 AUNIP ITM2B EBNA1BP2 CRNKL1 NEUROD2 SMAD2 PLAAT1 DCUN1D4 HPRT1 MIA3 BEX1 TMEM151B ARL8B RNF24 CTNND2 NGRN TRAPPC10 MEF2C CXCL14 PEX14 AK5 TRMT1L ETNPPL LRCH4 APLP1 YTHDC2 LRRC47 FBXO9 GNL2 NACC2 MAPK10 DND1 SAMM50 UGT8 SAP18 DHX29 OMG GNAO1 L1CAM NACAD PGM1 WDR47 NDUFS1 TMEM161A ATP5MJ NADK ZNF12 TIMM13 SETMAR PCP4 BRAF STARD7 LCMT1 MBTD1 SLC9A6 HSPA9 ASAP2 FANCF SPATA2L QTRT2 COPS4 RIF1 NPTX1 SRI GADD45G VPS4B GADD45A ELAVL2 TFIP11 BBS10 RUFY3 CDS1 MTMR2 RBM15 ATXN7 AAK1 PBX1 PCDH8 SLC30A3 URB1 ZCCHC10 SRGAP3 B4GALT6 HDAC4 GCSH SRD5A1 HSP90B1 CHGA INA FAM153A LARS1 C1orf115 PDZD8 DNAJC24 UGCG GTF3A FBXW7 CSTF2T SYN1 RAB26 MTIF2 PFKFB3 LMO4 GGNBP2 SOBP PPM1B SLC1A3 CDC37L1 AP3S1 KIF1B NDUFA5 TPMT RCAN2 GDI1 CBX3 ZNF112 TAC1 CNP ZNF280D ACTR5 POP7 WBP4 TRHDE NUP214 ATR CHMP5 ORC6 MAP2 TSC22D2 XPO1 NAP1L1 PEX1 MCM6 TCF25 HIF1AN NMT2 PFN2 ZHX2 PGAP1 SALL2 USP33 LANCL2 TMEM97 OPA1 FAM169A ITPKA UBE2D1 DHDDS UBE2B RETREG2 RHOT2 DENND10 METTL26 C5orf22 RASL10A NELL2 USP16 RPH3A SLC7A1 UTP25 DDX3Y GMFB TMED9 FOCAD ANK3 STS PRPF19 CTC1 MAP9 LRRC40 DPYSL2 OPTN USP7 MMUT LRRC8B PID1 YPEL5 SFTPD RNF10 TMEM14A YARS2 CAMTA1 CDK5R1 KIF13A ACSL6 FKTN ARID4B DCX NXT2 PPT1 B4GALNT1 SLC30A9 KLC1 SLC39A14 EPS8L2 MRPL57 GRM5 TUBG2 PPIG SPEN TPK1 SEC14L1 SH3YL1 ZNF587 USP14 PCDH11Y PDE4C NOMO1 HSBP1 NR2F6 SCRN1 MRM3 JAKMIP2 PDS5A BAALC COPS8 RLIG1 NAB1 GTF3C1 GAS2L1 EEA1 CHRDL1 NUP62 VPS13A SKP1 SCG5 PPP1R26 TULP4 TF PRKCB BMI1 SLC5A3 TMEM35A PIGK SUCLA2 ENPP4 CBR4 KLHL23 COBL NLK UBXN8 RGS4 SAFB2 EEF1A2 TYRP1 GRM3 EVI2A DDX24 KCNMA1 HTR2C ADGRB3 ECT2 PIK3R1 AKAP6 NDUFA6 NPY1R TMEM242 NETO2 FAIM2 HSPA13 NDUFS6 GYG1 DIRAS2 ERBB4 ZFYVE16 MORC2 CADPS2 STAM CSRNP3 GNAI3 LIMK1 PKIA GCA SYT1 SHROOM2 ASB13 TAF1B PPP1R9A CUX1 FAM3C ELOVL6 ZNF302 SEPTIN7 PRPS2 LDB2 BCL11A PDZRN4 CACNA2D3 PODNL1 STXBP5L LRPAP1 CCK FXR1 GNAS IFFO1 CHAC1 NUP43 NOVA1 PEX11B PTPRO VAMP7 TBC1D4 CAMSAP1 NUCKS1 RPP40 CHTOP TRIM37 MYCBP2 ALG13 SUPT7L FXYD6 NIF3L1 DNAJB4 TTI1 GTPBP8 AMPD2 BCL2 RUNDC3A ARHGEF4 SAE1 DYNC2LI1 UBE4A PRKCZ SYS1 TOGARAM1 CELSR3 SYNJ1 AASS PAK2 SH3GL2 SAC3D1 RAD1 SMURF2 KLHL22 FLRT3 C1QTNF3 ANKMY2 OLAH GPR88 MRPS18A OSBPL10 SLC12A5 GABRB3 CDC7 SACS RAB33A MBNL2 TBPL1 ZCCHC2 PIDD1 TICAM2 CALB1 RYR2 CHL1 SLK CSE1L CARS1 NDN CDH2 CACNA1A ADD1 ROBO1 GPM6A UBP1 DLGAP2 PLEKHA5 TMBIM4 GABRA1 SERPINB13 RBBP5 SUSD5 TRIM9 GIT2 SKIC3 RPS6KA2 DOP1A ACTR6 RAE1 TUBA1A HMGN3 AGO1 SH3GL3 SCN1A SIRPA ABAT PCNP JCAD GFAP SLC16A1 NPY NCAM1 VPS45 SNAP25 SEZ6L MVB12B SNPH IL1RAPL1 LTN1 CEP57 DIP2C ZNF202 WDR82 B3GAT1 INPP5A UPF3B TBCE TIMM22 RRAGD MED13L ASCL1 DDAH1 VDAC3 LZTS1 CDIPT EXTL2 SCYL3 ARHGAP26 MICU2 PCLO COL11A1 MRM2 RTN2 CISD1 MGRN1 C2CD3 RFK PDHB USP48 RAPGEF4 TTYH1 COPS2 LPAR1 INPP5J PSMD14 RABEP2 KBTBD2 PGP FBXO3 CYP26B1 SLC1A2 TIPRL PAPOLG FLRT2 ACTR3B E2F3 HRK C2orf42 GAD2 FGFR3 CACNA1G NSF UBE2K CORO1C RIMS3 FNTA TMEM80 SPATA2 CUX2 PRUNE2 OGFOD3 HECTD4 ZNF232 IER5 TLK1 CKMT1B CSRP2 TSPYL4 KCNB2 STAU2 PRKACB SDR39U1 PIK3CD CEP170 LRP2BP RPRM ABCC5 LRP3 SATB2 PLP1 GNAI1 TIAM1 CDC34 GLRX2 SV2B RABL3 MLC1 SLC39A6 SLIT1 TRIM23 PRDX2 EPB41L2 PIP5K1C DDOST PCGF2 MPPED2 NLGN4X FABP6 CDS2 ZFPM2 SYT7 E2F6 OXLD1 SLC22A17 KANSL2 TCFL5 ATRNL1 CADM1 WDR7 NRIP3 PGBD5 PTPRK ANP32A AGTPBP1 IMPA1 GRM7 GPD1L NCAN TRPC1 PPM1D TIMM17A SRPK1 LIN7B LMF1 QDPR CAMTA2 PCYOX1 BLCAP PTPRZ1 ELOVL4 CDH18 NPAT DIPK1A PSME4 OSBPL8 CCNG2 STXBP1 SETD2 NME5 CUEDC2 MGAT5 ZNF573 AJAP1 AMPH RADX ACADM RBM48 KLHL2 PSEN2 ENSA TMEM127 SLC25A14 RBKS RAB2A CUL5 PPP2R1B C1orf216 PANK4 ANXA11 VPS35 VPS33B RTCA BRINP3 SYF2 FAM131A TAX1BP1 TMEM223 ZNF135 ZNF611 AMY2B RNF111 KRR1 TASP1 HIVEP2 TMEM184B RNF139 REEP5 PICALM GRIK2 XYLT2 AVL9 HS2ST1 ABCD3 GSS MAP4K3 IFNAR2 TCF4 CACNB2 GPRASP1 NEFM DGCR2 MYT1L EBAG9 BCL2L2 AKAP9 PCDHA6 ADAM23 VAPA TNPO2 DBN1 KIAA0930 CYRIB MCTP1 BTBD1 INPP5B VAMP1 CDH22 ABCG2 EHBP1 COX7A2 CSPG5 DDHD2 GOT2 PDZRN3 RAP1GDS1 FNBP1L FBXO41 LYRM1 YWHAZ FBXL15 OLIG2 PPFIA4 RAB3GAP1 CAP2 SLC2A6 GABBR2 XK GPR37 ITPK1 NDUFA9 RALYL SLITRK5 LRPPRC FAM110B ZNF133 ZNF160 ATP6V1E1 UTF1 DDX19A VAPB POMT1 ATP2B1 TUBB2B NFIB B4GALT7 POLI MAPK11 FMR1 RNF103 ADCY9 GULP1 PTDSS2 MAPK9 WAPL HAS1 FGF1 ZNF512 SEPHS2 GNG3 MYRF NCAPH2 GPRC5B SLC8A2 ATP1A2 PUS7 SLITRK3 SEC61A2 AKR1C3 GAP43 NAP1L2 EDEM3 PMPCB ORC5 RGL1 TMOD1 EVI5 CDH10 TXNDC9 PANK3 SEC23A DEGS1 QPCT GPR137B KRABD4 PEX3 IFT25 KAT6B RFPL2 PHKB ADGRL2 CDK5R2 FARP2 NIPA2 KDSR LSG1 YARS1 KLHL24 USP8 F12 WASL ATP8A2 TDG NUDCD3 RBM7 ATP6V1D MAP7 ATP8A1 PHTF2 DPH1 FBXL2 TNKS2 AMBRA1 OPN3 LANCL1 MED18 SMNDC1 YJU2B QKI ME1 RND1 NDEL1 SCN3A TMEM184C C6orf62 TOP2B SNRK ENO2 ARHGEF7 MFSD12
